Source: Rummagene, which extracts columns of genes from supplementary tables. Genes are given as human symbols even where the study used another organism, and not in the table's order.

Genes (100): COBLL1, BACH2, P2RY10, PASK, KLRB1, ABLIM1, ITLN1, TXNDC5, GRAP, CCR6, LEF1, CD27, CNTNAP2, BTLA, SPOCK2, BANK1, OSBP2, JCHAIN, HLA-DOB, CCR7, GPR84, IGLL1, ZSCAN18, YOD1, HBE1, CXCR5, S1PR5, HIP1R, HEMGN, ID3, EEIG1, SLC4A1, KLRD1, LAMA5, CACNA1I, FCRL2, LY9, NSG1, IL7R, HP, KLRF1, TCEA3, OSBPL10, CD19, CXCL8, FCRL3, KRT1, LBH, TCL1A, BLK, TNFRSF17, XK, GPR183, KRT72, MCEMP1, LRRN3, FCMR, CD7, RHD, MMP9, ZDHHC19, GNLY, BAMBI, FCRLA, CD247, ANKRD22, CD79A, FCGBP, CA1, NFIX, RHCE, PGLYRP1, GYPB, FCER2, SLAMF6, NIBAN3, NELL2, GOLGA8B, STAT4, ADGRG1, DBNDD1, VPREB3, CD79B, TMOD1, BCL11B, GYPE, SLC38A1, ARG1, PTGDS, IFIT1B, VEGFB, BEX2, AFF3, GYPA, HBD, ITM2C, BCL2, PRDX2, CRIP2, DENND11
Column: Table1.xlsx-Sheet_1-ILMN_Gene; Table1.xlsx-Sheet_1-gene

Paper: PMC11782036
